Gene lists read by software from the paper's tables and supplementary files (Rummagene). Names were converted to human gene symbols, whatever the organism studied; row order is not kept.

Genes (13): CCL5, CXCL10, HPRT1, IFIT1, IFIT2, IFNB1, IFNL1, IFNL2, IFNL3, IRF7, ISG15, RSAD2, TBP
Column: ppat.1009111.s008.docx-0-Gene
Caption: sequences of the primers and Universal Probe Library (UPL) probes used are listed in **S1 Table**  RT-qPCR probes and primers used in this study.(DOCX)  Click here for additional data file

Paper: PMC7790228
